Paper: PMC12441108
Gene lists read by software from the paper's tables and supplementary files (Rummagene). Names were converted to human gene symbols, whatever the organism studied; row order is not kept.

Column: v1.xml-Table_4-Symbol
Genes (11): ATP5F1B, CACNA1H, CACNA2D2, COX7B, DLAT, MAPT, MFN2, NDUFV1, NDUFV2, PRKAA2, SOD2

Column: v1.xml-Table_5-Symbol
Genes (25): ATP5F1A, ATP5F1B, ATP5PD, ATP5PF, COX4I1, COX7B, NDUFA1, NDUFA10, NDUFA11, NDUFA12, NDUFA13, NDUFA5, NDUFA6, NDUFAB1, NDUFB10, NDUFB4, NDUFB6, NDUFB7, NDUFS2, NDUFS7, NDUFS8, NDUFV1, NDUFV2, NDUFV3, SDHB
